Paper: PMC10020474
Source: Rummagene, which extracts columns of genes from supplementary tables. Genes are given as human symbols even where the study used another organism, and not in the table's order.

Column: 41467_2023_37159_MOESM4_ESM.xlsx-Fig_3-Gene
Genes (25): CD28, CD3E, CD4, CD8A, CTLA4, FCMR, FOXP3, GNLY, GZMA, GZMK, ICOS, IKZF2, IL2RA, LAG3, LEF1, MKI67, NCAM1, NKG7, NUSAP1, PDCD1, PRF1, SELL, TCF7, TIGIT, XCL1

Column: 41467_2023_37159_MOESM4_ESM.xlsx-Supplementary_Fig_5-Gene
Genes (21): RPL10A, RPL13A, RPL18A, RPL24, RPL28, RPL32, RPL36, RPL37, RPL39, RPL41, RPLP1, RPS11, RPS12, RPS13, RPS15A, RPS16, RPS18, RPS19, RPS24, RPS8, RPS9

Column: 41467_2023_37159_MOESM4_ESM.xlsx-Supplementary_Fig_5-Gene_1
Genes (18): CCNB1, CD44, CKS1B, DEK, G2E3, GMNN, MLLT3, NASP, PBK, PSMA6, PSMD13, PSME2, RRM1, SKA2, SMC2, SMC4, USP1, ZWINT

Column: 41467_2023_37159_MOESM4_ESM.xlsx-Supplementary_Fig_5-Gene_2
Genes (19): A2ML1, CSTA, CSTB, DSC2, EMP1, GRHL3, HOPX, IVL, KRT15, KRT19, OVOL1, PPL, RHCG, SCEL, SERPINB2, SPRR3, SRD5A1, TRIM29, ZNF750

Column: 41467_2023_37159_MOESM4_ESM.xlsx-Supplementary_Fig_5-Gene_3
Genes (20): AKR1B10, ATR, C12orf75, GSTO1, HSPA4, IGF1R, INHBB, ITGA2, ITGA6, LAMC1, LIFR, MAP1B, MET, PAWR, PGAM1, PTEN, PVR, SEC61G, SPP1, WNT5A

Column: 41467_2023_37159_MOESM4_ESM.xlsx-Supplementary_Fig_5-Gene_4
Genes (19): BCL6, CCN1, CXCL17, CXCL2, CXCL3, ECM1, FABP5, FOSB, HLA-A, HLA-C, HSPA1A, HSPA5, LCN2, MAFB, S100P, STAT3, VSIR, XAF1, ZFP36L1

Column: 41467_2023_37159_MOESM4_ESM.xlsx-Supplementary_Fig_9-Gene
Genes (28): APOC1, APOE, BATF3, C1QA, CD1A, CD1C, CLEC10A, CLEC9A, CPA3, FCGR3A, FCN1, FSCN1, GZMB, IFITM2, IL33R, IL3RA, KIT, LAMP3, LILRA4, MARCKSL1, MS4A7, MSR1, PI3, S100A8, TIMP1, TPSAB1, VCAN, XCR1

Column: 41467_2023_37159_MOESM4_ESM.xlsx-Supplementary_Fig_10-Gene
Genes (9): CD19, CD79A, DNAJA1, HMGB2, LTB, MKI67, MZB1, STMN1, XBP1
